Paper: PMC3224387
Source: Rummagene, which extracts columns of genes from supplementary tables. Genes are given as human symbols even where the study used another organism, and not in the table's order.

Column: 1471-2350-12-91.nxml--GENE_OF_INTEREST
Caption: screened from affected individuals with pre-lingual severe to profound ARNSHL from a total of **1**  Summary of mutations in various known deafness genes identified in ARNSHL patients from Saudi ArabiaGJB2MYO15ATMPRSS3TRICLHFPL5TMC1
Genes (5): MYO15A, GJB2, TMC1, TMPRSS3, LHFPL5
